Paper: PMC9657312
Gene lists read by software from the paper's tables and supplementary files (Rummagene). Names were converted to human gene symbols, whatever the organism studied; row order is not kept.

Column: nutrients-14-04624.nxml--Gene
Caption: (ACE2), angiotensin II type 1 receptor (AT1R), and angiotensin-(1–7)/Mas receptor (MAS) are provided in **Table 1**  PCR primer sequencesReninAGTACE1ACE2AT1RMASR18S
Genes (5): ACE, ACE2, AGT, AGTR1, MAS1
